Paper: PMC9125839
Gene lists read by software from the paper's tables and supplementary files (Rummagene). Names were converted to human gene symbols, whatever the organism studied; row order is not kept.

Column: 12862_2022_2020_MOESM2_ESM.xlsx-TableS9-Unnamed_15
Caption: that uses the allele frequency spectrum to find regions enriched for intermediate frequency alleles [**2**]  Additional file 2: Table S1. List of candidate balanced shared polymorphisms (cbSPs), including subset of candidate trans-species shared polymorphisms(ctSP). Table S2. cbSPs and SNPs in high LD (R2 >= 0.8). Table S3. Summary table of the variants in this study, statistics, and associations. Table S4. Regulatory (VEP) association results for set of cbSPs and SNPs in high LD (R2 >= 0.8). Table S5. Regulatory region permutation test. Table S6. GTEx association results for set of cbSPs. The P-Value threshold reported here is 5e-5. Table S7. Gene Ontology (WebGestalt) performed on GTEx genes that contain cbSP eQTLs (Table S6) did not return any significan terms. Table S8. GTEx background probability of cbSPs. Bonferroni correction values represent: 2-passed the test, 1-p-value above 0.05, 0-not significant. Table S9. GWAS associations for cbSP and LD variants. The P-Value threshold reported here is 5e-8. Table S10. UKBiobank (geneAtlas and NealeLab) associations for cbSP and LD variants. The P-Value threshold reported here is 5e-8. Table S11. GWAS background probability of cbSPs. Bonferroni values represent: 2-passed the test, 1-p-value above 0.05, 0-not significant. Table S12. cbSPs found in association studies from gwasAtlas database. The P-Value threshold reported here is 5e-8
Genes (5): DIPK2A GYPB HNF4G SYK UNC93A
